Paper: PMC13628532
Source: Rummagene, which extracts columns of genes from supplementary tables. Genes are given as human symbols even where the study used another organism, and not in the table's order.

Column: FEBS-293-5814-s002.docx-1-Peptide; FEBS-293-5814-s002.docx-2-Peptide
Genes (6): H1-0 H1-1 H1-2 H1-3 H1-4 H1-5
